Gene lists read by software from the paper's tables and supplementary files (Rummagene). Names were converted to human gene symbols, whatever the organism studied; row order is not kept.

Genes (7): LRATD2 ZC2HC1C RRAD ACTB IL18RAP OLIG2 CDC25C
Column: v1.xml-Table_2-Unnamed_0

Genes (7): YPEL2 GALNT2 CLTB FDFT1 SIM1 FBLN5 MTBP
Column: v1.xml-Table_2-Approach_3PROMIS-F_T-score_50

Genes (7): SLC35F2 SLC22A9 ACTR1A GOLGA3 QSOX1 FBLN5 UBE2Z
Column: v1.xml-Table_2-Unnamed_6

Paper: PMC5154838
